Paper: PMC8841185
Source: Rummagene, which extracts columns of genes from supplementary tables. Genes are given as human symbols even where the study used another organism, and not in the table's order.

Column: JCLA-36-e24224-s001.docx-0-Unnamed_0
Caption: smoking history, histological subtype, and TNM stage of NSCLC patients. As shown in Table **S1**  Table S1‐S3  Click here for additional data file
Genes (8): CTLA4, PDCD1LG2, HAVCR2, TNFRSF9, CD80, LAG3, CD27, IDO1
